Paper: PMC9405144
Gene lists read by software from the paper's tables and supplementary files (Rummagene). Names were converted to human gene symbols, whatever the organism studied; row order is not kept.

Column: biomedicines-10-01857.nxml--Immuno-Oncology
Caption: two final models, i.e., Gal-1, Gal-9, MMP7. FASLG, CDHR2, NCS1, MLN, FLT3 and COL9A1 (**Table 9**)  Multivariate logistic regression model including all variables from the final model of the immuno-oncology and oncology panelsGal-1MMP7Gal-9FASLGCDHR2NCS1MLNFLT3COL9A1
Genes (73): PGF, TNFRSF21, TEK, FASLG, HMOX1, CD70, GZMH, VEGFA, KIR3DL1, ANGPT1, LAMP3, LAG3, ARG1, CCL13, ADA, IFNG, CD83, ICOSLG, IL7, HGF, KLRD1, CXCL10, PDCD1LG2, GZMA, IL18, CCL23, CA9, CD8A, CXCL11, TNFRSF9, GZMB, CD4, CCL3, TNFSF14, IL10, CCL2, IL6, CXCL9, CD244, IL12RB1, TNF, TNFRSF12A, CD5, NCR1, CCL19, TNFSF10, CSF1, IL15, CCL17, TNFSF12, CD40LG, TNFRSF4, CRTAM, CD27, CXCL5, MMP12, CCL4, CD274, CX3CL1, CXCL1, CXCL13, EGF, DCN, NOS3, CD40, PDCD1, CXCL8, CCL20, CCL7, CCL8, ANGPT2, ADGRG1, MMP7

Column: biomedicines-10-01857.nxml--Protein
Genes (7): CDHR2, MLN, COL9A1, MMP7, FASLG, NCS1, FLT3

Column: biomedicines-10-01857.nxml--Oncology
Genes (73): C1QA, HMBS, RFNG, GOPC, INPP1, UBAC1, CD300E, FUS, AKR1B1, LACTB2, SCG2, ICAM5, CPVL, COL9A1, AIMP1, FLT3, PTP4A1, SCLY, AFP, CGB3, ARHGAP25, DRG2, PSMD9, BRK1, CALCOCO1, ALPP, PSPN, IL1B, JCHAIN, L1CAM, SFTPA1, PCDH1, ACAA1, CCT5, CASP2, NAMPT, USO1, ATP6V1D, TXNDC15, NCS1, HBQ1, VPS53, NPY, ELOA, FOXO3, SCGN, MYO9B, NELL1, IFNGR2, DCTPP1, CLIP2, RP2, HLA-E, FLT1, CD22, VMO1, ERP44, GALNT7, S100A16, PTPRM, VPS37A, RAB6A, ICAM4, CBLN4, VAT1, CDHR2, GFER, GPA33, MANSC1, HSPB6, VWA1, LSP1, MLN

Column: biomedicines-10-01857.nxml--Unnamed_0
Genes (5): COL9A1, CDHR2, NCS1, FLT3, MLN
